Paper: PMC7490888
Source: Rummagene, which extracts columns of genes from supplementary tables. Genes are given as human symbols even where the study used another organism, and not in the table's order.

Column: 12864_2020_7055_MOESM6_ESM.xlsx-Table_S6-3-Unnamed_7
Caption: by comparing LH vs. LL and FH vs. FL (Table 1). A total of 95**6**  Additional file 6: Table S6. Differential expression analysis of lncRNAs, mRNAs and miRNAs
Genes (315): NUAK1, USP7, SAAL1, GLYCTK, RPRD2, CADM4, SUMF1, THNSL1, ATAD1, EMG1, BLZF1, EMP3, MT-ND6, NEK6, EDNRA, TAB1, AP1G1, CHD1, KPNB1, ELOA, BPNT1, IDH3A, GRIK4, P2RY12, BTBD19, SLC35F5, ATF3, SCARB1, NCOA7, FLRT3, RHOF, NFE2L3, ZFHX3, LEMD3, AQP9, ELOVL1, MLH1, YAP1, IGF1R, GRPEL2, EEA1, LSM1, CD109, ZNF510, RNF2, LGI1, LAMTOR3, ABCB1, ASB7, TM9SF3, C8orf48, STEAP4, COCH, CYSLTR2, TMEM8B, DCHS2, LCMT2, SARAF, MYNN, ACAD11, ASPHD2, DEPP1, ACKR4, ACTMAP, NKX3-1, KIF11, SLC35G2, HSPE1, RAB3B, TMEM248, CCDC102A, TTC39A, PSEN1, MTMR14, CORIN, CASQ2, PATL1, CTSB, CENPF, CYB5D2, EIF3M, FSCN1, UQCC4, BCAM, HAO2, CDH20, SLC38A12, RFXAP, H1-5, CSF2RB, PTGFR, DLGAP5, CKS2, KIF23, CHD8, IGDCC4, GASK1B, HP, PGK1, CAMKV, GSS, AKAP5, DAB1, SIAH2, GPM6B, ACOT4, SOCS4, SLC13A4, PHOSPHO1, L3MBTL3, TACR2, CCNT1, NRP1, OSBPL8, MSMO1, BCL2L15, CDKL5, FOXA3, EGR1, PATZ1, RALB, P2RY14, GRHL2, HERC3, PSME4, KLHDC10, PRR14, C1orf56, USP1, TBPL1, SEC61A1, GSPT1, ATM, CDH24, SLAIN2, MT-ND4, CAMKK2, WEE2, HTR1B, PSMB9, NHERF4, PITPNB, SMAD7, GP5, PCDHB15, ABHD15, ZDHHC12, AIFM1, PAQR3, ARMC5, INTS8, DMAC2L, ENTPD1, AFF3, MLLT3, TMEM74, SLC35A1, ATP6V1D, NOVA2, ABL2, B3GNT5, POLR2K, GDF9, PRRT1, LDLRAD4, VRK2, KIRREL3, CPD, DPY19L3, INPP5F, ADAMTS2, DCLRE1B, STX12, UBA7, SUMF2, FAM234B, NIPSNAP3B, CFAP126, KCNB2, SLC60A1, TGFBR1, CHIC1, WDR24, NCKAP5L, NMT1, CITED1, TEAD3, APBB2, FAM43A, CD63, FEM1B, OR52J3, ILF2, SYT1, FGF10, FLG2, KXD1, TMEM80, HMGCR, NAA25, PITPNM2, SNX25, AACS, COQ5, PLPPR4, OR1I1, EGLN1, NELFE, TIMELESS, ZNF18, DIXDC1, OBSL1, SULT1C3, DUOX2, VPS18, PTHLH, MOSPD1, SYNPO2L, LRRTM1, HADHB, PLPP5, MYPN, UTP18, CHD1L, RBBP4, AEBP1, ILF3, BTG3, TFAP2A, ANKRD34B, ZDHHC20, ATP6V1F, SLC67A2, DDX18, ANO6, MTERF2, SMPD4, ID4, OR11H7, CKAP2L, MINDY1, PPAT, TDG, P2RY1, GPR34, ZBTB11, HEXA, MPZL2, RPL6, HIVEP1, MKI67, NIM1K, LUM, STAC2, ATP5PB, CELSR3, TNKS2, ZDHHC7, SEMA6C, CAPN3, CHRM5, MPP7, MSTN, SFTPA1, CYP27B1, ANGPTL1, TMEM63A, KCNJ3, ACTR1A, ASTE1, TUBA1C, ARK2N, ADAMDEC1, SLC9A1, ZNF668, CCDC81, SLK, CCDC8, RPL22, SEZ6L, DUSP14, LEAP2, CD69, TIMM9, COL3A1, NUMBL, CYB561D1, TCTN1, PCSK7, GGCX, BCL10, SPTLC3, PAICS, ANKRD50, SEMA6A, NHS, GPR75, PIK3IP1, GANC, PLK4, LARGE1, RAPGEF2, CSDC2, LOXL4, BNIP3, TMEM144, PPP1R15B, TSHZ2, MAT1A, LPCAT4, YPEL4, ADAMTS9, CCDC120, SETX, FTL

Column: 12864_2020_7055_MOESM6_ESM.xlsx-Table_S6-4-Unnamed_7
Caption: by comparing LH vs. LL and FH vs. FL (Table 1). A total of 95**6**  Additional file 6: Table S6. Differential expression analysis of lncRNAs, mRNAs and miRNAs
Genes (310): ZSWIM4, MYNN, PHRF1, CD244, TACC2, SYT12, PPP1R15B, TAF11, PITPNB, TRIP12, DUSP4, LYPD1, LHX9, GALNT3, ENHO, SERBP1, FZD5, SLC25A43, GHR, SEC23B, PGK1, UBE2B, PLPP6, PDP1, GPN3, BLZF1, PPIG, CCDC81, YTHDC2, LIPG, G3BP2, EGFL7, TACSTD2, CHPF2, POLK, MOSPD1, SIAH2, ZSWIM3, MGAT1, OR2T1, MAPK14, LRRIQ1, TRAM1, ATP6V1F, OTUD7A, CDH16, SLC35B2, HNRNPC, DNTTIP2, RABEP2, TIPE3, NEUROD4, FUT2, MTMR3, ACKR4, SPP1, RASGRF1, CRYM, ENOX2, C1orf198, THBS1, YPEL5, PGLYRP4, NNAT, MICAL3, ZNF232, WEE1, NUDT2, ABRAXAS2, ENTPD1, TGDS, POLB, EPC1, NHERF4, TRIL, KLHL35, EBAG9, RIPPLY1, APBB2, CHMP4B, SLAIN2, OR2L13, C1orf53, LMTK1, RNASEH2C, CENPT, TAS2R39, IFT22, EDNRA, OR51D1, MID1, PTPRK, CLDN25, CCDC82, AASDHPPT, GRM6, TEX15, RUSC2, OR52R1, SLC1A1, FAS, TLR10, PRDX6, CMTR2, DUSP10, FZD3, RAD1, IHO1, CCDC15, EPHX1, OR52N1, SLC19A2, THAP12, POLE2, MARF1, B3GAT3, DCAF10, RASSF8, PANX1, SCN4B, DUSP5, HAPLN1, FTL, MUC1, NAMPT, SRD5A1, IQSEC2, MAP2K2, ARMH4, NANOS1, SLC35G1, MXRA5, VCAN, GPR26, MRPL9, ZNF410, FBN1, CDCA7L, NRP1, BCL3, CCDC110, NPR2, MAMLD1, SLC24A1, ZSCAN10, NRM, PSMD8, SLC24A2, BAZ2B, TJP3, LRRC19, APOA4, IL13RA1, FUT9, IRF1, SEC11C, SMPX, MRPL36, RNF215, NEURL2, LAMC1, NPY2R, LECT2, MDFI, BIN1, YAP1, GNAI1, INSYN2B, SSTR3, RENBP, ABCB10, SASH1, PLCH1, PAX8, NOD1, SLC25A1, KLHDC8B, CCDC80, TLR3, SESN1, TRERF1, SENP2, SPPL3, SLC15A2, MALL, SMPD1, KCNN2, ANKRD50, CLDN17, MINDY1, UNC5B, MMP20, ZBTB10, RPTN, PAQR5, RGS5, ANTKMT, FBXO41, AP4B1, ZNF565, ADCY2, SP2, AHCYL1, KLF1, GNG11, FGL2, RP1, GFM1, UBN2, ADCY1, SEMA3F, ADH4, CAV1, EP300, PAQR7, CRLF2, ADRB1, FAM120B, RAPGEFL1, FLRT3, IFIT5, KLHL14, ZFP62, GRIN2D, OSBPL8, RCAN1, DNAJB12, SLC14A1, TCHHL1, ZNF583, BAG1, CCDC90B, C2CD4D, COQ6, URGCP, LYST, IL7R, INTS8, FOXM1, HIC1, SEMA4D, LETM1, IFIT1, MAP2K4, CD200R1, DPY19L3, HERC3, TOE1, ZNF114, PRKAB1, PTGFR, OR6Q1, CLDN10, EOGT, ATP13A3, FAM174C, CALML4, PHF8, SMPD2, GFM2, HEY2, ACAD9, DRAXIN, RPL35, TTL, SLC8B1, CFLAR, FARSA, SFRP1, THAP7, BAD, TFG, GPR180, AP3M1, COL5A1, SYNPO2, GNG2, RABIF, IGF1R, THY1, PIK3CA, PHYHIPL, CDCA5, S100A10, ORAI1, LGI1, SMTN, ELOA, HAPLN3, RIC8B, ITGA1, APOA5, DPH5, TAMALIN, KLHL33, DDX54, LTB, UBE2Q2, RTP3, GDF9, FBXW8, AGPAT1, ERMARD, ARPP19, AMOT, ZW10, TAS1R1, OR5AK2, CABLES1, IGF2BP2
